Source: Rummagene, which extracts columns of genes from supplementary tables. Genes are given as human symbols even where the study used another organism, and not in the table's order.

Genes (6): SEMA3A LY6K CXCR5 SCN5A RAC2 FOXO1
Column: fphar-12-614068.nxml--Target

Paper: PMC7940509
